Paper: PMC9393709
Gene lists read by software from the paper's tables and supplementary files (Rummagene). Names were converted to human gene symbols, whatever the organism studied; row order is not kept.

Column: DataSheet_2.xlsx-Supplementary_Table_1-Supplementary_Table_1_CD8_T_cell_marker_gene_and_their_correlation_with_PTPRO
Caption: Click here for additional data file
Genes (55): ACP5, APOBEC3G, BIN2, BIRC3, CARD16, CCL5, CD52, CD69, CD74, CD8A, CD8B, CLEC2B, CST7, CTLA4, CTSC, CTSW, CXCR4, CXCR6, EPSTI1, GALM, GBP2, GIMAP4, GLRX, GZMA, GZMK, HCST, ICOS, IFI16, IFI44, IFI44L, KLRB1, KLRD1, LAG3, LAP3, MX1, NCOR2, NKG7, OAS1, PGAM1, PIM2, RBPJ, RGS1, S100A4, SAMD3, SAMSN1, SERPINB9, SIRPG, SPOCK2, SRGN, STAT1, STK17A, TIGIT, TNFRSF1B, YWHAH, ZNF683

Column: DataSheet_2.xlsx-Supplementary_Table_2-Supplementary_Table_2_Genes_and_corresponding_coefs_in_the_TCGA_cohort
Caption: Click here for additional data file
Genes (11): APOBEC3G, BIRC3, CCL5, CD69, CTSW, KLRB1, NKG7, PGAM1, RGS1, TIGIT, TNFRSF1B
